Paper: PMC4383314
Source: Rummagene, which extracts columns of genes from supplementary tables. Genes are given as human symbols even where the study used another organism, and not in the table's order.

Column: elife04534s002.txt--Gene_names
Caption: peptides, biological reproducibility, and effect size, 484 proteins were deemed cell cycle arrest regulated (**Supplementary file 2**)  Filename: Supp_Table_2.txt. Title: Proteins Regulated by Cell Cycle Arrest Legend. This tab-delimited table lists the proteins that meet the fold change (≥twofold) and p-value (<0.05) criteria. Logical columns indicate whether the protein meets the cutoffs separately for each treatment versus asynchronous (‘ss.changing’, ‘hu.changing’, ‘ro.changing’), and globally using the global p-value calculated from the ANOVA (‘arrest.changing’). The cluster membership (‘cluster’) and the peak treatment (‘peakfraction’, 1:ss, 2:hu, 3:ro) for each protein are provided. A correlation coefficient (Pearson) is calculated between the elutriation and arrest abundance profiles (‘correlation_with_elutriation_data’). Each protein was also categorized as being either, ‘Not Detected in the Elutriation Data set’, ‘Detected in the Elutriation Data set’, ‘Quantitated in the Elutriation Data set’, or ‘Cell Cycle Regulated in the Elutriation Data set’, as indicated in the column ‘status_in_elutriation_dataset’.DOI: http://dx.doi.org/10.7554/eLife.04534.007
Genes (465): ACSL4, ACTR1A, FNTB, QKI, NCEH1, CDC7, KAT8, RBM12B, NUDT4, MBD2, CCNK, MPO, PXK, GNB4, TRIR, CCNT1, NDUFS1, LBR, KTI12, CDCA3, COMMD9, KLHDC4, H1-4, PRPH, CDKAL1, RASSF2, LRBA, LAMP1, PTK2B, FMNL1, CCNB2, ARIH1, CHAF1A, RPL27, LSM5, RBM15B, PALD1, NDUFV1, BID, PTGES2, DNAJB6, EWSR1, RBM34, RPL37A, ASF1B, AGFG1, DLGAP5, EMD, PAFAH1B1, RAB10, GRHPR, KNL1, NDUFAB1, PRAM1, NDUFA10, NFXL1, ERLEC1, NADK2, ALDH2, HSD17B12, MAP7D1, RPL38, AKAP11, FASTKD2, PWP1, AP5Z1, NOP58, PSMB5, NOP16, POM121C, NOB1, LRCH4, ANKRD13A, HEBP2, PRPSAP1, AKAP17A, DR1, PYCR1, MX2, TKFC, ANKRD22, PUM3, GRN, DNAJB11, HEXIM1, HNRNPK, BABAM2, DNAAF5, SLC16A3, APRT, LAMTOR1, DIP2B, FXR2, RBBP5, PTRH2, RPL19, COG7, CTU1, PSMB1, SPOUT1, ARID3A, APBB1IP, QRICH1, PCLAF, LASP1, ARFIP2, COX5A, ASNS, PRCP, MLEC, LSM14A, PRG2, EIF3H, BROX, KMT2A, FDPS, PCK2, GNL2, COASY, MATK, EIF3J, HMG20A, GCC1, CD2BP2, POLE, RNF2, CDC20, LAMTOR3, C1QBP, GYS1, DDX28, FLAD1, B2M, HMGCS1, GINS2, NT5C3A, CD320, FNTA, KPNA2, C17orf75, NXF3, ATP1B3, DDX19B, GCDH, LSM14B, EXOSC1, TRIP13, ACO1, AP2A2, GAK, DNAJB12, ANXA5, ADI1, MCM3AP, DUSP12, CD81, NDUFB1, NDUFB4, MPHOSPH8, BLOC1S5, CBX8, TK1, BLVRB, BCKDHA, TP53I11, MOB4, CTCF, ARL3, KIF20A, NME1, COPE, RASA1, FBRSL1, NSA2, TENT4B, QDPR, PRRC2C, ISOC2, EML4, RGS14, POGLUT2, CLPTM1, COMT, NEU1, ELP3, ALDH1B1, GALK2, EDF1, LPCAT2, LARP4, NUBP1, NDUFA8, ARPC5, CPSF3, LLPH, CCNB1, RAB14, CLK3, DERA, PAFAH1B2, CHD1, GATD1, PSMD7, GCLM, GNA13, NOA1, CDC23, PFDN1, MPRIP, MVD, HERC2, PIGK, CYFIP1, CTSG, DCAF13, DDOST, EIF1, HINT1, PUSL1, RPL35A, FCHSD2, LYPLAL1, FIS1, CLPX, PHF10, GLRX3, BRD8, MTDH, GTSF1, AURKA, AAR2, LANCL2, NUSAP1, HSD17B11, DDX10, CTDSPL2, HSPBP1, PATL1, LRRC58, ZMPSTE24, EMC2, NCOR2, INTS5, ORC5, FLI1, KDM5C, HSD17B4, ORC3, KIFC1, ADAM15, H3C1, CSDE1, C9orf78, PPP1R21, PDLIM5, NGDN, BUB3, PPP1CC, CIT, ANLN, RPL13, RPL23A, MAD1L1, MGAT1, HELLS, ARPC5L, PRC1, BCKDHB, COG2, JPT1, DCXR, CDC50A, RILPL2, NADSYN1, GSTM2, DHRS7B, INTS4, DENR, PTPRCAP, HLTF, HDAC3, PITPNA, NSD2, FOXRED1, PLPP6, MAP2K4, ATG5, AP2M1, BICD2, HIBCH, GATAD2B, MECP2, DHX36, MTHFSD, RPL7, RABEP1, ACOT8, PDCD4, PTBP3, BTF3, MT-ND5, CBFB, MTA2, RHEB, NRDC, GFI1, NUDT3, PIAS1, KDM4A, RBM19, SLC16A1, CDK5RAP3, CBX1, POM121, C12orf57, QTRT2, RPL35, RPL24, LSM2, ACOX1, GET4, PRKCSH, PLEK, MAVS, REXO4, RER1, RRM2, BTF3L4, LZTFL1, LIN7A, PPP1R10, HNRNPH1, COX6A1, BSG, HMGA1, NFATC2, NUB1, BCLAF1, AGO2, RACGAP1, GABARAPL2, NPM1, CALCOCO2, RBX1, PANK4, BAG3, RPL22, LYZ, LIMD2, PUM1, MEN1, ZMYND8, H4C1, PSMG2, DDX56, CENPH, CHAF1B, NUDC, HPDL, FADS2, ARFGEF1, PLK1, CKAP2, PCNT, RPL13A, HTRA2, PRDX1, CUX1, IST1, DHX57, MT-CO2, DHX8, AP1S1, MED4, DHCR7, CHD8, LYAR, ETNK1, NSDHL, ALDOC, AURKB, NQO1, MTMR14, POLDIP2, GLTP, CIAO2A, RPL10, PEX19, ERAP1, CUTA, NDUFA5, NOL9, CYTL1, ATXN2, UQCRH, F8A1, CD47, EEF1B2, SLC25A3, HACD3, FDFT1, FBXL12, HMGB2, RDH11, NDUFA13, GMIP, COPG2, DLD, RBM6, NASP, NOP53, IREB2, ANKRD17, DIAPH3, PURB, RBM7, RAD51C, LYRM7, RPL6, BUB1B, ACO2, NIP7, NEMF, CDK4, IGFBP2, GOLIM4, ADPRS, MDH1, GNL3L, KIF20B, FAHD1, CDK12, MFN2, COA6, KIF23, BIN2, COPZ1, PPP1R9B, PICALM, RAB2A, PIK3C3, FAF2, RAB5IF, ARHGEF7, METTL13, COX4I1, COMMD3, ATP5MG, EIF3I, BRD2, ARL1, PFN1, PIK3R1, DCP1A, CCDC88C, SLC25A10, GLRX5, CENPF, CDV3, GLE1, NOLC1, EHMT2, HECTD1, PITHD1, ISCU
